Paper: PMC6561151
Source: Rummagene, which extracts columns of genes from supplementary tables. Genes are given as human symbols even where the study used another organism, and not in the table's order.

Column: pnas.1814263116.sd01.xlsx-gene-fiber-symbol
Genes (42): TNNT3 PDLIM1 TNNC1 TPM3 DPYSL3 ATP2A1 GRIK2 GPD2 RGS10 KCNJ12 MYBPC2 PFKM GPD1 MYL11 MSTN MYL3 MYH2 GPT2 PCBP4 SH3RF2 PRKAG3 TPM1 MYH7B NME9 PPP3R1 TNNI2 SNX20 MYH1 TECRL CYTH1 MYH6 MYH7 TNNT1 HSPB6 ATP2A2 TNNC2 TLCD4 MYL2 CYB5R1 KLHDC8B SLC1A3 TNNI1

Column: pnas.1814263116.sd05.csv--ensembl_id
Genes (87): LYSMD2 CARNS1 C14orf39 CYTH1 TRIM8 EXOSC6 UBXN1 CELSR2 MLH1 ATE1 MPPED2 LACTB2 RXRA C1QTNF4 NAA60 GAPVD1 SH3PXD2B AKT1S1 SUGP1 HMBS XPO7 MED8 PSPH OGN HEMK1 RPL13 C3orf18 ERGIC2 H2BC5 PCCB SLC26A6 SLC35E2B KLF5 FAIM ARHGAP1 HOXB3 MFHAS1 LMF1 HSD3B7 FXN CDC42 SNAP47 ANKRD24 CDC25A SPEG TRPT1 EIF6 NUDT6 VPS29 GPN1 LEMD2 FTO MTCH2 FNDC5 SNX17 DYNC1I2 HELQ TOM1 GSAP TIE1 TOM1L2 JAZF1 SRA1 TRIP12 PREX1 ZZEF1 DLST CROCC NDFIP1 CALML6 HLA-DQB1 TPP1 GATM ZRANB1 UBXN6 TMEM60 ZDHHC5 RAB5B TANK NFATC1 ZCCHC4 HLA-DRB5 ANXA5 TRAF1 ERAP2 FNBP4 CEP70

Column: pnas.1814263116.sd05.csv--hgnc_symbol
Genes (88): NDFIP1 GPN1 NAA60 EXOSC6 HEMK1 AKT1S1 ARHGAP1 ERGIC2 PREX1 HLA-DRB5 NUDT6 UBXN1 MTCH2 GAPVD1 VPS29 DLST LACTB2 SNAP47 CROCC OGN HMBS CARNS1 RXRA MFHAS1 GATM H2BC5 C3orf18 EIF6 GSAP TRIP12 HSD3B7 SLC26A6 CYTH1 CALML6 KLF5 RAB5B ZRANB1 UBXN6 ZDHHC5 HLA-DQB1 SH3PXD2B C14orf39 LMF1 CEP70 TANK MED8 SRA1 C1QTNF4 HOXB3 TOM1 ZCCHC4 DYNC1I2 MLH1 FNDC5 XPO7 FAIM HELQ CDC25A TRPT1 TIE1 LYSMD2 FXN FTO JAZF1 LEMD2 MPPED2 TOM1L2 SUGP1 TRIM8 RPL13 ERAP2 FNBP4 SPEG NFATC1 ATE1 CDC42 ANKRD24 PCCB TMEM60 TRAF1 SNX17 SLC35E2B ANXA5 TPP1 CELSR2 MYO19 ZZEF1 PSPH

Column: pnas.1814263116.sd02.csv--hgnc
Genes (84): FBXO21 GATM TM4SF19 NLRP2 BCAR3 SH3BP5 CDHR3 MASP1 ABCC6 FMN1 LRRC61 SERPINA5 ANKRD33B SELENBP1 SPATC1L ST3GAL6 HECW1 SIGIRR CD151 RADIL ATP8A1 NTMT2 ACTR3C SLC44A5 MICB CDIP1 SLC11A2 DMTN UAP1L1 NOTUM FBXL17 MDGA1 KLF1 DEPTOR HLA-DRB1 HLA-DQA1 RGPD8 SLFN5 BAAT PAX8 MYL1 SLC1A4 MYO1C BHMT2 MIER2 LRRN1 CYP4V2 AACS IFNLR1 GPLD1 GSTM2 FHOD3 IKBKB DDN PDE4C PKDCC LYAR TMEM64 HLA-DOB CACNB2 ZDHHC14 KCNT1 PLEKHH1 SLC43A2 CLEC2B RRP7A HK1 GAB2 AKR1C3 HYAL1 IRX4 PEX6 OPN4 HOMER3 CCDC122 NEU4 GSTM1 ADPRM ZNF205 ZNF304 CDH20 ESPNL ELAPOR2 TOGARAM2
